Paper: PMC3794802
Gene lists read by software from the paper's tables and supplementary files (Rummagene). Names were converted to human gene symbols, whatever the organism studied; row order is not kept.

Column: ijms-14-18670.nxml--Affected_gene
Caption: have seen a significant number of human diseases being linked to Golgi complex proteins (**Table 1**)  Proteins of the Golgi complex associated with diseaseABCB6ATP6V0A2ATP7AATP7BCOG1, COG4, COG5, COG6, COG6, COG7, COG8DMDFGD1GOSR2PLP1RAB1, RAB2, RAB8, STX5RAB33BRAB39BRIN2SCYL1BP1/GORABSMNTMEM165UBE3A
Genes (13): ABCB6, ATP6V0A2, ATP7A, ATP7B, DMD, FGD1, GOSR2, PLP1, RAB33B, RAB39B, RIN2, TMEM165, UBE3A
